Paper: PMC10862079
Source: Rummagene, which extracts columns of genes from supplementary tables. Genes are given as human symbols even where the study used another organism, and not in the table's order.

Column: amjcaserep-25-e942242.nxml-Table_2-Genes
Genes (6): CYP1A2 CYP2C9 UGT1A1 UGT1A6 UGT1A9 UGT2B7

Column: amjcaserep-25-e942242.nxml-Table_3-Genes
Genes (26): AKAP9 ALDH1A1 AOX1 APOA2 ATP7B CBR1 CBR3 CHST11 CYP1A2 CYP2A7 CYP2E1 CYP2F1 CYP4F11 NAT1 NAT2 PPARD SGF29 SLC13A1 SLC15A1 SLC22A14 SLC7A7 SLCO3A1 SLCO5A1 SPN SULT1E1 UGT2B4
